Source: Rummagene, which extracts columns of genes from supplementary tables. Genes are given as human symbols even where the study used another organism, and not in the table's order.

Genes (5): ADIPOQ CRTAC1 IGFBP2 KLKB1 SHBG
Column: v1.xml-Table_4-SomaLogicSeq_ID

Genes (22): ADIPOQ AFM APOD C3 C4BPB C9 CA1 CD5L CFHR5 COMP CPB2 CRTAC1 CSF1R EFEMP1 F10 F13B FETUB IGFBP2 ITIH1 KLKB1 NRP1 SHBG
Column: 40478_2026_2377_MOESM1_ESM.pdf-1-Ensembl

Genes (19): ADIPOQ APOC2 C4BPB CALR CDH13 CFHR1 COMP CPB2 CRTAC1 CSF1R EFEMP1 F13B IGF2 IGFBP2 ITIH1 ITIH2 KLKB1 LYZ SHBG
Column: 40478_2026_2377_MOESM1_ESM.pdf-2-Ensembl

Genes (7): ADIPOQ COMP CRTAC1 IGF2 IGFBP2 KLKB1 SHBG
Column: 40478_2026_2377_MOESM1_ESM.pdf-5-Unnamed_1

Paper: PMC13637129
